Paper: PMC10688052
Gene lists read by software from the paper's tables and supplementary files (Rummagene). Names were converted to human gene symbols, whatever the organism studied; row order is not kept.

Column: 13100_2023_308_MOESM4_ESM.xlsx-Proximal_to_bivalent_L1s-Desc
Caption: B cells include multiple IFNs, interleukins, cytokine receptors and immune-related transcription factors (Additional file **4**)  Additional file 4: Supplemental Table 3. Genes Proximal to Epigenetically Marked Genes in Primary Naive B Cells. Lists of genes with potential cis interaction with epigenetically marked LINE-1s in naive B cells [28], according to GREAT analysis [85, 86]
Genes (490): AAGAB ABHD17B ACAP2 ACSF3 ACTRT2 ADAM28 ADAMDEC1 ADGRG1 ADGRG5 ADIPOQ ADNP ADO AFF3 AHRR AIDA AIM2 AKAP13 AKNA ALPK2 AMIGO2 ANGPTL1 ANKAR ANKRD1 ANKRD44 ANXA6 APBB1IP APC ARB2A ARHGAP17 ARHGAP24 ARHGAP26 ARID4B ART4 ASB2 ASCL1 ASF1A ASMTL ATG16L2 ATG3 ATP2B1 ATP6V1A ATP6V1G3 BACH2 BANK1 BARHL2 BBS10 BCAS4 BCL10 BCL11A BIRC2 BKGD BLK BLVRA BTLA C1GALT1 C1orf174 C20orf173 CAB39 CACNG3 CAPN13 CARMIL1 CASP7 CBFA2T3 CCDC141 CCDC69 CCDC80 CCL18 CCL23 CCNB2 CCR6 CCR7 CD200 CD244 CD300C CD300LD CD302 CD53 CD55 CD84 CDCA7L CDKN2B CDYL CEP250 CEP43 CEP63 CEP83 CEP85L CER1 CERS6 CHD7 CHML CHST11 CLASP2 CLEC2B CLEC2D CLNK CLUH COA1 COL19A1 COL28A1 COL9A1 COMMD10 COPS4 CR2 CTDP1 CYB561 CYREN DCLRE1C DDAH1 DDHD2 DDIAS DDX24 DDX27 DEFB135 DENND5B DFFB DGCR8 DGKD DLX3 DNAH11 DNAH7 DNAJC3 DPF1 DPF3 DPH5 DTNBP1 DTWD2 DTX1 DYRK2 ECHDC3 ECI2 ECRG4 EEPD1 EHMT1 EMP1 ENPP6 ENTPD1 EPB41L4A EPC2 EPS15L1 ERMP1 ESRP2 EXOC3 FABP7 FAM117B FAM167A FAM20B FBXW7 FCHSD2 FCRL1 FCRL2 FCRL3 FGD2 FGFR1OP2 FIS1 FOXL3 FZD1 G3BP1 GADD45B GATA4 GCSAML GJA10 GLYATL1 GLYATL1B GNG7 GOLGB1 GPR18 GPR52 GRHPR GSK3B GSTK1 GTF3C1 H3-5 HEPACAM2 HERC3 HHLA2 HK2 HLA-DOA HLA-DPB1 HLA-DQA1 HLA-DRB1 HMGA1 HS2ST1 HSD17B4 HTR7 HUS1B HVCN1 ICA1 ICA1L IER3IP1 IFI16 IFNAR1 IFNG IFNGR2 IFT22 IL19 IL20 IL21R IL4R IL6ST IMPG2 IQCB1 IRAG2 IRF2 ITGA3 JAK2 JARID2 KCNA3 KCNJ4 KIF16B KIF20B KIF5C KLF12 KLF3 KLHL25 KLLN KRTAP10-1 KRTAP10-2 KRTAP10-8 KRTAP10-9 KTN1 KY LARP4B LCLAT1 LCN6 LDHAL6B LDLRAD3 LINGO3 LMBR1 LSM1 LSM7 LSR LY9 LYPLAL1 LYSMD4 MALT1 MANBA MAP3K1 MAP3K9 MAPK10 MBNL1 MBP MCTP2 MED6 MEF2A MMEL1 MON2 MRPL39 MTF2 MTFR1 MTMR10 MX1 MYD88 MYH15 NADK NAP1L5 NCK2 NCR2 NEMP2 NFATC3 NLK NOBOX NR1I2 NR2C1 NR5A2 NRGN NRIP1 NTNG1 NUBPL NUP88 OAS2 OR2B11 OR2M2 OR6V1 OR7D2 OSBPL10 OSBPL8 OSGEPL1 OTUB2 OXNAD1 P2RY1 P2RY2 P2RY8 PAFAH1B1 PAPOLG PARD6B PARP12 PARP14 PARP15 PATL2 PAX5 PCCB PCGF5 PCMTD1 PDCD6IP PDE7A PDGFA PDSS1 PFN4 PGAP1 PHTF2 PIGF PIM1 PIP PKIB PLAC8 PLEKHS1 POC1B-GALNT4 POU5F2 PPP3CC PRDM4 PRDX6 PREX1 PRKCB PRPS1L1 PRSS50 PRXL2C PSMG3 PTBP3 PWP1 RAB30 RAB33B RABGAP1L RAD52 RALGPS2 RASEF RASSF4 RBM34 RBMS1 RCBTB2 RCL1 REV1 REV3L RFTN1 RGS6 RGSL1 RHOQ RIC1 RIPOR2 RNASEH2B RNASEL RNF13 RNF141 RNLS ROCK1 RPA3 RPAP3 RPL21 RPL39L RPP40 RPRD1A RRAGB RRAS2 RTKN2 SAMD9L SAMSN1 SAXO2 SCAF11 SDCCAG8 SDK1 SELPLG SENP7 SERPINB9 SETD7 SH3BP2 SH3BP5L SINHCAF SIPA1L3 SKAP2 SKOR2 SLAMF6 SLAMF7 SLC22A31 SLC30A7 SLC35A5 SLC35E2B SLC38A1 SLC38A2 SLC38A4 SLC39A10 SLC39A6 SLC39A8 SLC41A2 SLC60A2 SLC6A16 SLC9C1 SLFN11 SLFN5 SMAD2 SMAP1 SMARCE1 SNURF SNX10 SNX2 SNX24 SNX3 SNX9 SORBS3 SOX30 SP100 SP140 SP140L SPATA31D1 SPON1 SRSF5 ST18 ST6GAL1 STAB2 STAG1 STC1 STT3B SULF2 SUSD1 TANGO2 TANK TAS2R30 TAS2R40 TAS2R42 TBC1D15 TBCK TBXAS1 TCTN1 TCTN3 THBS2 THG1L TLE4 TLR1 TLR10 TLR6 TM7SF3 TMA16 TMBIM4 TMED5 TMEM119 TMEM123 TMEM131 TMEM154 TMEM248 TMEM53 TMEM97 TMPRSS2 TNFRSF13B TNFSF4 TP53I3 TPD52 TPH2 TRAFD1 TREM1 TRIM44 TRIM59 TRPM1 TRPM4 TUBB2A TUBB2B UBE2E1 UBIAD1 UGGT2 USP12 USP15 USP40 USP6NL UTRN VANGL2 VAV3 WDR27 WFDC10B WNK1 WNK2 XXYLT1 ZAP70 ZCCHC7 ZDHHC14 ZDHHC21 ZFAND4 ZNF121 ZNF135 ZNF236 ZNF317 ZNF350 ZNF365 ZNF426 ZNF432 ZNF510 ZNF540 ZNF613 ZNF624 ZNF644 ZNF841 ZNFX1 ZSCAN18

Column: 13100_2023_308_MOESM4_ESM.xlsx-Proximal_to_enhancer-only_L1s-Desc
Genes (490): ACADS ACAP2 ADAM10 ADAM19 ADAMDEC1 ADD1 ADK ADSL AFF3 AGFG1 AGPAT5 AIDA AKAP13 AKAP8 ALOX5 AMZ1 ANGPT2 ANGPTL1 ANK2 ANKRD11 ANKRD12 ANKRD44 AP1M1 AP4S1 APOA1 ARHGAP24 ARHGAP25 ARHGAP26 ARL8B ARMS2 ATF7IP ATG16L1 ATG16L2 ATOSA ATP6V0E1 ATP6V1G3 BACH2 BANK1 BCL2 BHLHA15 BHLHE40 BID BIRC6 BLK BLNK BLVRA BMP10 BMP2K BTBD9 BTLA C1GALT1 CAB39 CACNA1I CACNG3 CAMK2D CARS2 CASP10 CASP4 CBL CCDC12 CCDC141 CCDC69 CCM2 CCND3 CCR9 CD1A CD1D CD200 CD47 CD55 CD69 CD83 CDC42SE2 CDK13 CDK17 CDK2AP1 CDNF CEACAM21 CGNL1 CHD2 CHML CHMP6 CHMP7 CHRAC1 CHRNA2 CLEC2D CLIC4 CMTM6 CMTM7 CNOT4 CNTRL COA1 COA7 COCH COL28A1 COQ2 CORO6 COX7A2L CPNE2 CR2 CRB2 CREBRF CUL3 CYFIP2 CYRIB CYTIP DARS1 DCAF11 DCUN1D1 DDIAS DDX51 DENND2D DENND3 DGKD DIPK1A DMAC2 DMXL1 DNTT DOCK8 DPF1 DRAM2 DTNBP1 DUSP22 DYNC1H1 EAF2 ECHDC3 ECRG4 EHMT1 EIF3J ELFN1 ELK3 EMC4 EMILIN2 EML4 EML6 ENPP6 ENTPD1 EP400 EPC2 ERCC3 ERGIC1 ERMN ERP44 ESRP2 EVL FAM117B FAM124B FAM53B FBXL22 FBXL3 FBXW11 FBXW7 FCHSD2 FCRL1 FCRL2 FCRL3 FCRL4 FGD3 FLACC1 FNDC9 FOXJ3 FRMD4A FRMD8 FRYL FUT8 GALNT1 GALNT2 GATA4 GDI2 GIT2 GJA10 GLDC GLO1 GNA12 GORASP2 GPI GPR160 GPR18 GPR183 GRAP2 GRHPR GRK3 GUCA2A H1-1 H3-5 HERC1 HLA-DMB HMBOX1 HVCN1 ICA1L IFI16 IFT57 IGLL5 IKZF3 IL10 IL13RA1 IL1R2 IL4R IL6 ILRUN IMMT INKA2 INPP5A INPP5D INPP5F INTS10 IQSEC1 IRF1 IRF2 IST1 ITPR1 JARID2 JMJD1C KAT6B KCNJ1 KCNMB4 KCNRG KCNS1 KDM7A KIF13B KIF5C KLC2 KLF2 KLHL25 KLLN KLRF1 KMO KMT2C KMT2E KRTAP4-12 LAMTOR3 LAPTM5 LCLAT1 LCOR LGMN LHPP LPIN1 LRRC18 LRRIQ4 LSM6 LYN LYRM7 LYSMD4 MAD1L1 MALT1 MAP3K2 MAP4K4 MAPK10 MAPKBP1 MBNL1 MCAM MCFD2 MCM6 MCMBP MEF2A MELK METTL21A MGA MICAL3 MITD1 MKLN1 MON2 MOXD1 MPHOSPH9 MPLKIP MPRIP MRPS27 MRPS28 MS4A1 MS4A5 MSH6 MTFR1 MTMR10 MYCBP2 MYO18B NACAD NCK1 NCOA2 NCOA3 NEDD9 NFATC3 NIPAL4 NLRC5 NOD1 NOL7 NR3C1 NSMCE1 NTNG1 NTNG2 NUDT3 NUMB NUP88 OR13A1 OSBPL10 PACS1 PAN3 PARP12 PAX5 PCNX1 PDE7A PDE8A PDGFD PDHB PDSS1 PEX13 PGAP1 PGBD5 PHLPP1 PIK3AP1 PIKFYVE PIP5K1B PKD1L3 PLAC8 PLCG2 PLD6 PLEKHA1 PLEKHO1 PNO1 POMT2 PPARD PPP1R16B PPP3R1 PRKCB PRKCE PSMB9 PTK2B PTTG1IP PXK RAB14 RAB30 RABEP1 RALGPS2 RANBP9 RAPGEF6 RB1 RBM33 RBMY1B RCSD1 RD3 REL RERE REV1 REV3L RIC1 RIN3 RIPOR2 RNASEH2B RNF182 RNF212 RNF4 RNLS ROCK1 RPL26L1 RPL32 RPL5 RPP40 RPRML RPS20 RPS4Y2 RPS6KA5 RPTOR RSBN1 RSBN1L RTKN2 RTN4IP1 SACK1D SACM1L SAMD7 SART3 SCFD1 SCYL1 SDR42E1 SELP SEMA4D SENP7 SERPINB9 SERTAD2 SESTD1 SETD9 SETDB2 SETX SGSM3 SHISAL2A SHOC2 SIK3 SIPA1L1 SLAMF6 SLC12A6 SLC15A2 SLC1A4 SLC22A5 SLC25A26 SLC25A53 SLC39A8 SLC45A1 SLC75A1 SLTM SLX9 SMAD3 SMCHD1 SMIM29 SMURF1 SNX9 SOCS5 SOX30 SP100 SP140 SP140L SPDEF SPDYA SPG11 SPHK1 SPON2 SRPK2 SSH2 SSTR3 ST14 ST6GAL1 STIM1 STK10 STK17B STK4 STRA8 STRBP STX17 STX7 STYX SULF2 SUMO4 SUSD1 SUSD3 TAB2 TAF8 TASOR2 TCF12 TCHP TCL1A TCL1B TCTN1 TEX35 TIAM2 TLK1 TM9SF2 TM9SF3 TMED8 TMEM131 TMEM170B TMEM242 TMEM248 TMEM60 TMPPE TNFAIP8 TNFRSF10A TNIP2 TNRC6B TOP3B TPD52 TRAF3 TRAF5 TRAK1 TRAK2 TRRAP TWSG1 TXNDC5 UBAC2 UBE2O UHRF2 USP15 USP20 USP3 USP34 USP40 USP6NL UVRAG VANGL2 VAV3 VPREB1 WASHC4 WDFY4 WNT11 XPO6 XXYLT1 ZAP70 ZAR1 ZC3H12D ZCCHC7 ZFAND3 ZNF565 ZNF778 ZNRF2

Column: 13100_2023_308_MOESM4_ESM.xlsx-Proximal_to_repressed-only_L1s-Desc
Genes (489): ABCC12 ACBD6 ACTRT2 ADAMTS15 ADAMTS2 AGBL4 AHSP AJAP1 AKAIN1 ALG10 ALG10B AMBP ANKMY1 APCDD1L ARHGAP12 ARHGAP24 ARHGAP32 ARHGAP5 ARID1B ARRDC4 ASB1 ASB18 ASCL2 ATF7IP ATF7IP2 ATP10A ATP23 ATP8B4 BANK1 BARX1 BCL11B BEND5 BHLHE23 BLID BLNK BTBD16 C1orf174 C4orf33 CA10 CACNA1E CACNA2D3 CADM1 CBLN1 CCDC91 CCN1 CDH10 CDKN1C CEP83 CEPT1 CERS3 CHCHD4 CHFR CKS2 CLEC14A CLINT1 CNGA3 CNR1 COL26A1 COMTD1 COPS9 COX6C COX8C CSNK1G3 CTBP2 CTNNA3 CTSG CXADR CYP2E1 CYSLTR2 DAB2IP DEFB115 DEFB116 DEFB125 DEPDC1B DHCR7 DIO3 DLG2 DNAH14 DNAJB6 DNAJC19 DOCK3 DRD1 DYRK2 EBF1 EBF3 EDRF1 EMP2 EPC1 EPM2A ERMP1 ERO1B ESRRB EXO5 FAR2 FBXL7 FGF7 FNIP1 FOXK1 FOXN3 FPR3 FRG2C FZD1 GABRB3 GABRG3 GALNT17 GARIN2 GIMAP1 GIMAP7 GMDS GPC1 GPHN GPR137B GPRC6A GPX3 GRM6 GSDMC GSX1 HACE1 HCN1 HDAC4 HIRA HLX HMGCR HPSE2 HS3ST4 HSD17B12 HSPA4L HTR1E ID4 IGFL3 IGFL4 IL20RB IMPG1 INSL6 IPO8 IRAK1BP1 IRGM ISX ITGB1 JADE1 JAK2 KCNH5 KCNQ1 KCTD15 KDM8 KIAA1328 KIF21A KIF26A KIF2B KRABD3 KRABD5 KRT25 KRTAP10-10 KRTAP12-2 L3MBTL4 LBR LHX4 LONP2 LRGUK LRIF1 LRRC4C LRRC55 LRRTM1 LRRTM3 LSM14A MANF MAP3K20 MAPK9 MATN1 MC2R MEF2C MEIKIN MEMO1 MGAT4A MIMS1 MINDY3 MIS18BP1 MMEL1 MMUT MNDA MS4A13 MS4A8 MSX2 MTERF1 MVB12B MYL10 MYLK4 MYRFL MYT1L NAT1 NAT2 NCAM1 NDUFA10 NEUROG3 NKX2-6 NMS NOX3 NPHP4 NPTX2 NUBPL NUF2 NUPR2 OCM2 OR10J1 OR10W1 OR1D2 OR1L1 OR1L3 OR1L4 OR1L6 OR1Q1 OR4A5 OR4C12 OR5B17 OR5C1 OR5J2 OR5K1 OR6B3 OR6V1 OTX1 P4HA2 PATE4 PBX1 PBX3 PCDHA1 PCDHA4 PCDHA5 PCDHB15 PDC PDE10A PDGFA PDLIM4 PHF2 PHKB PIK3R1 PLBD1 PLET1 PLXNC1 POGK POLK POLR1D POM121L12 POP4 POU3F1 PPM1A PPP3CA PRIMA1 PROM2 PRR20C PRXL2C PTCHD4 PTGS2 PTPRN2 PTPRU PYHIN1 RAB3GAP1 RAB3IP RAD51B RAP1GDS1 RAPGEF2 RASGEF1C RBAK RBFA RCBTB2 RFX6 RIC8B RIOK2 RIPK2 RNF144B RNGTT RRAGC RSL24D1 RSRC1 RTL1 RWDD3 RXFP3 SALL3 SAMD9 SEC23A SEL1L SEMA6D SGO1 SHANK2 SHC3 SLC25A2 SLC35F3 SLC38A1 SLC38A2 SLC38A4 SLC46A2 SLC7A1 SLC9A4 SLCO1B3-SLCO1B7 SNAP47 SNURF SOD3 SORL1 SOX14 SOX2 SOX4 SOX7 SPACA7 SPATA31F1 SPATA31F3 SRD5A2 STX6 SYNCRIP SYT10 TAF9B TAFA1 TAFA4 TAFA5 THBS2 TLE4 TMEM200C TOM1L1 TP53AIP1 TPTE TRIM48 TRPC6 TSHZ3 TSPYL5 TTC17 TTC8 TTLL11 TUBGCP3 TWIST2 UBE3A UCK2 UFL1 UNC13C UQCRFS1 URI1 VASH1 VIPR2 VN1R1 VSTM2A VSTM2B VWA3B WDFY3 WDPCP WDR11 WDR27 WIPI2 WNT7A WNT9A XKR9 XPR1 YTHDF1 ZC3H12B ZC4H2 ZFP2 ZFP28 ZFP30 ZFP36L1 ZFP42 ZFP69 ZKSCAN8 ZMAT2 ZNF100 ZNF107 ZNF112 ZNF117 ZNF121 ZNF124 ZNF136 ZNF138 ZNF140 ZNF141 ZNF177 ZNF181 ZNF208 ZNF221 ZNF226 ZNF227 ZNF229 ZNF233 ZNF235 ZNF248 ZNF254 ZNF257 ZNF260 ZNF266 ZNF267 ZNF268 ZNF273 ZNF283 ZNF300 ZNF345 ZNF347 ZNF354C ZNF382 ZNF404 ZNF415 ZNF420 ZNF426 ZNF429 ZNF43 ZNF431 ZNF44 ZNF441 ZNF45 ZNF454 ZNF461 ZNF470 ZNF471 ZNF479 ZNF486 ZNF487 ZNF491 ZNF492 ZNF503 ZNF507 ZNF510 ZNF527 ZNF529 ZNF536 ZNF540 ZNF546 ZNF549 ZNF550 ZNF559 ZNF559-ZNF177 ZNF560 ZNF566 ZNF567 ZNF568 ZNF569 ZNF570 ZNF571 ZNF577 ZNF578 ZNF583 ZNF585A ZNF595 ZNF597 ZNF605 ZNF608 ZNF610 ZNF614 ZNF618 ZNF626 ZNF66 ZNF665 ZNF667 ZNF669 ZNF675 ZNF676 ZNF677 ZNF678 ZNF679 ZNF680 ZNF681 ZNF682 ZNF695 ZNF708 ZNF71 ZNF717 ZNF718 ZNF721 ZNF722 ZNF724 ZNF727 ZNF728 ZNF729 ZNF730 ZNF732 ZNF735 ZNF736 ZNF737 ZNF746 ZNF780A ZNF780B ZNF782 ZNF790 ZNF793 ZNF829 ZNF84 ZNF85 ZNF850 ZNF880 ZNF883 ZNF891 ZNF892 ZNF91 ZNF93 ZNF98 ZNF99 ZSCAN9

Column: 13100_2023_308_MOESM5_ESM.xlsx-Sheet1-TF
Caption: directly bind the predicted enhancer region across a variety of cell types (Additional file **5**)  Additional file 5: Supplemental Table 4. Transcription Factor Binding in the IFNAR1.L1M2a.enh region according to ReMap. List of transcription factors found to bind within the IFNAR1.L1M2a.enh region in various cell types, according to ReMap 2022 [44]
Genes (98): AFF4 AR ARID1B ARNT BCL11A BHLHE22 BRD2 BRD3 BRD4 CBFA2T2 CBFA2T3 CBFB CC2D1A CDK8 CDK9 CHAMP1 CLOCK CREM CTBP1 DPF2 E4F1 EED EHMT2 EP300 ESR1 ETV6 FOXK2 FOXM1 GATA1 GATA2 GMEB1 HDAC1 HDAC2 HDAC3 HDGF HMBOX1 HNRNPLL HOXB8 HSF1 ID3 IKZF1 IRF4 KMT2A L3MBTL2 LDB1 LEF1 MAX MED1 MEF2A MEIS2 MGA MITF MORC2 MTA2 MYB MYBL2 MYC MYNN NBN NCOA1 NCOR1 NFATC3 NFIC NOTCH3 NR2F2 PAX5 PGR PKNOX1 PRDM10 SETDB1 SMARCA4 SMARCA5 SMARCC2 SMARCE1 SNAI2 SOX6 SOX8 SP1 STAT1 TAL1 TBP TBX21 TCF12 TCF3 TCF4 TERF1 TERF2 TRIM24 TRIM28 YY1 ZBED1 ZBTB40 ZEB2 ZNF184 ZNF215 ZNF24 ZNF3 ZNF700
